Gene lists read by software from the paper's tables and supplementary files (Rummagene). Names were converted to human gene symbols, whatever the organism studied; row order is not kept.

Genes (10): MYC CCND1 CREB1 YAP1 STEAP3 GMEB2 DEGS2 ARHGEF2 SH3TC2 EGFR
Column: fonc-13-1162300.nxml--Target_genes
Caption: that m6A “readers” are greatly implicated in many human cancers, such as CRC ( **Table 3**)  Functions of m6A “readers” in CRCARHGEF2TCF7L2, TCF4GMEB2SH3TC2GSK3βCirc 0003215STEAP3DEGS2LncRNA GAS5circFNDC3BMYCCREB1ZFAS1YAPMSX1, JARID2CCND1EGFR

Genes (7): IGF2BP2 FMR1 YTHDF2 YTHDC1 YTHDF3 YTHDF1 IGF2BP3
Column: fonc-13-1162300.nxml--Gene_Symbol

Paper: PMC10162644
